Paper: PMC5920470
Gene lists read by software from the paper's tables and supplementary files (Rummagene). Names were converted to human gene symbols, whatever the organism studied; row order is not kept.

Column: ol-15-05-7941.nxml--Unnamed_0
Caption: via Venn diagrams, and 26 genes were commonly upregulated in these datasets (Fig. 1B; **Table I**)  Commonly upregulated genes listGeneARASPMBIRC5BUB1CENPACENPFDDIT4ESPL1EZH2FOXM1GTSE1HBG1IBSPKIAA0101KIF11KIF14KIF18BKIF20AKIF2CKIF4AMELKNUSAP1POLQPTTG1SPAG5TPX2
Genes (26): AR, CENPA, SPAG5, ASPM, DDIT4, KIF4A, MELK, EZH2, BIRC5, KIF14, IBSP, CENPF, KIF18B, ESPL1, FOXM1, GTSE1, NUSAP1, KIF11, HBG1, BUB1, KIF20A, PCLAF, TPX2, POLQ, PTTG1, KIF2C
